Gene lists read by software from the paper's tables and supplementary files (Rummagene). Names were converted to human gene symbols, whatever the organism studied; row order is not kept.

Genes (8): TPO RIN2 PLK2 CPNE5 GAS7 PLXNA2 EPHB3 SDF4
Column: v1.xml-Table_1-Gene2

Paper: PMC5561515
